Paper: PMC11401126
Source: Rummagene, which extracts columns of genes from supplementary tables. Genes are given as human symbols even where the study used another organism, and not in the table's order.

Column: mmc1.docx-0-Top_Ten_Genes
Genes (10): AKT1, STAT3, MMP1, KRAS, IFNG, CCND1, CD44, FOS, NFKB1, MMP2

Column: mmc1.docx-2-Gene; mmc1.docx-3-Gene
Genes (17): JUN, NFKB1, CCND1, MMP9, KRAS, CTNNB1, EGFR, MMP1, CD44, TP53, FOS, MYC, IFNG, ESR1, STAT3, AKT1, MMP2

Column: mmc1.docx-4-Meta_Hub_Genes
Genes (9): IFNG, AKT1, MMP9, MMP1, CTNNB1, NFKB1, EGFR, STAT3, CD44
